Source: Rummagene, which extracts columns of genes from supplementary tables. Genes are given as human symbols even where the study used another organism, and not in the table's order.

Genes (19): BIRC5 BRCA1 BUB1B CCNE2 CDK2 CDKN3 CENPF E2F1 FOXM1 H2AC8 HMGA1 MCM4 NCAPH PCLAF PCNA PKM PRC1 TOP2A TROAP
Column: jcav10p3501.nxml--Genes
Caption: high gene significance (GS) for microvascular invasion, were identified in the yellow module (Table **1**)  Top 20 hub genes in module yellowHIST1H2BFHIST1H2AEBRCA1HMGA1CDKN3FOXM1NCAPHCCNE2MCM4PCNAPKM2TOP2AKIAA0101TROAPBUB1BE2F1CENPFCDK2BIRC5PRC1

Paper: PMC6603413
